Paper: PMC4962981
Source: Rummagene, which extracts columns of genes from supplementary tables. Genes are given as human symbols even where the study used another organism, and not in the table's order.

Column: pgen.1006160.s004.xlsx-Biological_Process-Purple
Caption: genes, the gene product had been localized at a particular subcellular location (Fig 1B, **S1 Table**)  (XLSX)  Click here for additional data file
Genes (21): ALG10, ALG12, ALG2, ALG3, ALG6, ALG8, ALG9, ARV1, CAMLG, DOLK, EMC3, EMC4, PCSK2, RCE1, RER1, RPN2, SEC62, SEC63, SSH1, ZFP36L2, ZMPSTE24
